Paper: PMC11560430
Source: Rummagene, which extracts columns of genes from supplementary tables. Genes are given as human symbols even where the study used another organism, and not in the table's order.

Column: fcell-12-1449543.nxml-TABLE_2-Mutant_gene
Genes (8): BRCA1 BRCA2 CCNE1 MYC NF1 PTEN RB1 TP53
